Source: Rummagene, which extracts columns of genes from supplementary tables. Genes are given as human symbols even where the study used another organism, and not in the table's order.

Genes (6): AZIN2, CPS1, GNMT, PSPH, RIMKLA, SMOX
Column: genes-13-02295.nxml--Gene
Caption: the multivariate Cox regression analysis, and six key genes and their coefficients were obtained (**Table 1**)  Multivariable Cox regression analysis of AAM-related genes in LUADCPS1AZIN2GNMTPSPHRIMKLASMOX

Paper: PMC9778477
